Paper: PMC4167125
Gene lists read by software from the paper's tables and supplementary files (Rummagene). Names were converted to human gene symbols, whatever the organism studied; row order is not kept.

Column: 12940_2014_Article_779.nxml--Family_ID
Caption: and a four-year-old child died. All members of family F8 developed lung injury (Table **1**)  Families with at least two lung injury patientsDeathF1F2F3F4F5F6F7F8F9F10F11F12F13F14F15F16F17Total
Genes (10): F2 F11 F8 ATP5PF F7 F5 F3 F10 F12 F9
